Paper: PMC10952167
Gene lists read by software from the paper's tables and supplementary files (Rummagene). Names were converted to human gene symbols, whatever the organism studied; row order is not kept.

Column: DVDY-253-28.nxml-TABLE_1-TF
Genes (10): ELK3, ERG, ETS1, ETV2, FLI1, FOXC1, FOXC2, FOXO1, FOXP1, GATA2

Column: DVDY-253-28.nxml-TABLE_1-TF_1
Genes (14): HEY1, HIF1A, JUNB, MAFB, MAFF, MEF2A, MEF2C, RBPJ, SMAD4, SOX17, SOX18, SOX7, TAL1, TEAD1
